Source: Rummagene, which extracts columns of genes from supplementary tables. Genes are given as human symbols even where the study used another organism, and not in the table's order.

Genes (1954): AAAS, AAK1, AAR2, AARS2, ABCA13, ABCB1, ABCB6, ABCC1, ABCC10, ABCD2, ABCD4, ABCF2, ABCF3, ABHD14A, ABHD14B, ABHD15, ABHD3, ABI3, ACACB, ACADSB, ACAP1, ACKR3, ACO1, ACOX3, ACSF3, ACSL5, ACSS1, ACTR1B, ACTR5, ACVR2A, ADA, ADAMTS2, ADARB1, ADCY9, ADGRG5, ADGRL1, ADH5, ADHFE1, ADSL, AEBP2, AFG2A, AGAP6, AGFG2, AGMAT, AGPAT5, AHCYL2, AIP, AK2, AK5, AKAP1, AKAP11, AKAP8, AKR1A1, AKR1B1, AKT3, ALDH6A1, ALG1, ALG10, ALG12, ALG13, ALG2, ALG3, ALG9, ALKBH1, ALKBH3, ALMS1, ALOX15B, AMER1, AMIGO1, AMPH, AMZ2, ANGEL1, ANGEL2, ANKMY1, ANKRD16, ANKRD22, ANKRD40, ANKRD46, ANKS6, ANLN, ANO9, ANXA3, ANXA6, AP1G2, AP2A2, APBA2, APEX2, APH1A, APOBEC3D, APOL3, APRT, ARFGAP2, ARFGEF2, ARG1, ARHGAP11A, ARHGAP24, ARHGAP29, ARHGAP35, ARHGDIA, ARHGEF9, ARID1B, ARID5B, ARL11, ARL4C, ARMC12, ARRB1, ARSK, ASB1, ASCL1, ASPH, ASPNAT, ATF6, ATF6B, ATG16L1, ATG4B, ATIC, ATM, ATP10A, ATP13A2, ATP1A1, ATP2C2, ATP4B, ATP5MC1, ATP6V0A2, ATP6V1C1, ATP6V1C2, ATP7A, ATP8B2, ATP8B4, ATP9B, ATPAF2, ATRAID, ATXN2L, ATXN7L1, AUP1, AURKB, AZU1, B3GNT5, BACH2, BANF1, BANK1, BARD1, BBS1, BBS9, BCKDHB, BCL11B, BCL2L15, BCL9, BCL9L, BCR, BFAR, BICD1, BICDL1, BIN1, BIRC3, BLNK, BLTP2, BMPR1A, BPHL, BPI, BRCA2, BRD2, BRD3OS, BRD9, BRPF1, BTBD2, BUB1, BUB1B, BUB3, BUD13, BUD23, C10orf105, C10orf143, C10orf88, C11orf24, C19orf12, C1orf174, C2CD2, C2orf42, C5orf63, C6orf136, C8orf33, C9orf85, CA4, CA5B, CAAP1, CABIN1, CACNB1, CAD, CALHM2, CAMK2D, CAMK4, CAMP, CAMSAP1, CAMTA1, CAPNS2, CARD11, CARMIL1, CARMIL2, CASD1, CASK, CBFA2T2, CBLB, CBLL1, CBX6, CC2D1B, CC2D2B, CCAR2, CCDC13, CCDC134, CCDC141, CCDC142, CCDC170, CCDC50, CCDC69, CCDC71, CCDC88C, CCDC92, CCL28, CCL5, CCNA2, CCNB1, CCNB2, CCNE2, CCNK, CCNL2, CCR4, CCR6, CCR7, CCSER2, CCT7, CD163, CD163L1, CD177, CD180, CD2, CD244, CD247, CD27, CD28, CD37, CD3D, CD3E, CD3G, CD4, CD40LG, CD44, CD5, CD59, CD6, CD7, CD72, CD74, CD79A, CD79B, CD81, CD84, CD8B, CD96, CDC14A, CDC23, CDC25B, CDC25C, CDC42SE2, CDC6, CDIN1, CDK1, CDK5RAP1, CDK9, CDKAL1, CEACAM6, CEACAM8, CEBPZOS, CENATAC, CENPE, CENPF, CENPT, CENPU, CEP104, CEP126, CEP41, CEP55, CEP68, CEP78, CERK, CES2, CFAP20, CFAP251, CFAP45, CFAP54, CFAP58, CGB8, CHD3, CHD6, CHEK1, CHI3L2, CHIC1, CHIT1, CHMP7, CHST14, CHTF8, CIAPIN1, CIB1, CIITA, CILK1, CIRBP, CIT, CLCN6, CLEC2D, CLOCK, CLPP, CLSTN1, CLTCL1, CLYBL, CMTM6, CNEP1R1, CNKSR2, CNOT11, CNOT2, CNOT6L, CNOT7, CNOT9, CNPY2, CNPY4, CNR2, COA3, COG1, COG2, COG7, COL9A2, COMMD1, COMMD10, COMMD7, COPS6, COPS7B, COQ10A, COQ6, CORO1A, COX10, COX11, COX14, COX18, COX20, CPEB4, CPM, CPSF1, CPSF4, CRAMP1, CREB3, CREB3L2, CRELD1, CRIM1, CRIP1, CRISP3, CRTC3, CRY1, CRY2, CS, CSNK2A2, CSNK2B, CSTPP1, CTBS, CTC1, CTLA4, CTSC, CTSG, CTSO, CTSW, CTXN2, CUL9, CUTA, CX3CR1, CXCL12, CXCR5, CXXC1, CXXC5, CYB561A3, CYB5B, CYBRD1, CYFIP2, CYP1B1, CYP2R1, CYP2U1, CYP4V2, CYSLTR2, CYSTM1, CYYR1, CZIB, DAAM2, DACH1, DAZAP1, DBP, DCAF1, DCAF16, DCAF4L2, DCAF5, DCAF7, DCAKD, DCP1A, DCP2, DCTD, DCTN4, DDHD1, DDOST, DDX10, DDX19A, DDX19B, DDX24, DDX27, DDX31, DDX41, DDX47, DDX54, DDX56, DEFA3, DEFA4, DELE1, DENND11, DENND1C, DENND2D, DEPDC1, DEPDC1B, DEPDC5, DET1, DFFB, DGKA, DGKE, DGUOK, DHRS3, DHX30, DHX35, DHX57, DIABLO, DIMT1, DIPK1A, DIS3L2, DLAT, DLGAP5, DMAC2L, DNAAF5, DNAAF9, DNAH7, DNAJC19, DNMT1, DNPH1, DOC2B, DOCK10, DOCK7, DOCK9, DOK2, DOP1A, DPAGT1, DPH6, DPH7, DPP4, DPP9, DRAM1, DRG2, DROSHA, DSCC1, DTD2, DTL, DTNB, DTYMK, DUSP10, DUSP7, DYM, DYNLT5, DYRK2, E2F3, E2F8, EBP, ECHDC2, ECHDC3, ECHS1, ECI2, EDC3, EDC4, EDF1, EEF1G, EEF2K, EEFSEC, EEIG1, EFCAB12, EHMT1, EHMT2, EIF2B2, EIF2B4, EIF2B5, EIF2S3, EIF3F, EIF3L, EIF4E2, EIF4H, ELAC2, ELANE, ELAVL1, ELK3, ELK4, ELP2, ELP3, ELP4, ELP5, ELP6, EMC1, EMG1, EML4, EMP3, ENGASE, ENO2, ENOSF1, ENPP5, ENTPD6, EP400, EPCAM, EPHA4, EPHX2, EPOR, ERAP1, ERCC3, ERG, ERG28, ERI3, ERLIN1, ERMP1, ESCO2, ESYT1, ETS1, EVL, EXO1, EXOC2, EXOC6B, EXOG, EXOSC10, EXOSC2, EXOSC5, EXOSC7, EXT1, EXT2, EZH2, FAABTP, FAAH2, FAF1, FAM110A, FAM117B, FAM120C, FAM133B, FAM135A, FAM151B, FAM168B, FAM169A, FAM222B, FAM24B, FAM53B, FAM78A, FANCC, FANCF, FANCI, FAR2, FARS2, FAS, FASTKD4, FBL, FBXO21, FBXO25, FBXO30, FBXO31, FBXO46, FBXW8, FCAR, FCER1A, FCHO2, FCMR, FCRL3, FCRL6, FDX1, FHIP2B, FIBP, FITM2, FKBP5, FLCN, FLT1, FLT3, FLT3LG, FMNL3, FMO4, FNBP4, FOXA3, FOXJ3, FOXK1, FOXM1, FPGS, FTH1, FTO, FTSJ3, FUBP3, FUT8, FXYD5, FYCO1, FYN, FYRD1, G6PC3, GABARAPL1, GABRR2, GADD45A, GALNT11, GALNT12, GALNT14, GALT, GAN, GANAB, GARRE1, GAS7, GATA3, GATC, GCN1, GCNT4, GCSAM, GDA, GDF11, GEMIN8, GGA2, GGT7, GIMAP1, GINS1, GINS2, GIT1, GLDN, GLOD4, GLRX3, GLT8D1, GLUD1, GMNN, GNB5, GNE, GNG2, GNLY, GNPDA2, GOLGA8A, GORASP2, GOSR2, GOT2, GPA33, GPATCH8, GPER1, GPN2, GPR174, GPR18, GPR180, GPR183, GPRIN3, GPSM2, GPX7, GRAP2, GRB10, GREP1, GRHPR, GSAP, GSTP1, GTF2F1, GTF3C1, GTF3C2, GTF3C4, GTPBP6, GTSE1, GZMB, H1-10, H1-5, H2AB1, H3C8, HABP4, HACD2, HACD3, HACL1, HADH, HAPLN3, HAX1, HCST, HDAC1, HDAC3, HDHD2, HEATR1, HEATR6, HECW2, HEG1, HELB, HEMK1, HEMK2, HIGD2A, HINFP, HIPK1, HIVEP2, HJURP, HLA-DMA, HLA-DOA, HLA-DPA1, HLA-DPB1, HLA-DQA2, HLA-DRA, HLCS, HM13, HMG20A, HMGB2, HMGN3, HMGXB3, HMMR, HNRNPA0, HNRNPDL, HP, HPS4, HROB, HTR1A, HUS1, IARS1, ICA1, ICAM2, ICOS, IDH3B, IFFO2, IFNGR1, IKBKE, IKZF1, IKZF2, IKZF3, IL10RA, IL18BP, IL18R1, IL18RAP, IL1R1, IL1R2, IL21R, IL27RA, IL2RA, IL2RB, IL32, IL33R, IL7, IL7R, ILF3, IMP4, IMPDH2, INHBB, INPP4A, INPP4B, INPP5B, INSIG1, INSR, INTS10, INTS14, INTS15, INTS5, INTS6L, INTS9, INVS, IPO9, IRAK3, IRF8, ISG20L2, ISOC1, ITFG2, ITGA6, ITGA9, ITGAL, ITGAM, ITGB7, ITK, ITM2A, ITPA, ITPKB, ITPR1, ITPR3, IVD, JAKMIP2, JDP2, JMY, KANTR, KAT2A, KAT6B, KAT7, KCNA3, KCNAB2, KCNE1, KCNJ2, KCTD10, KCTD6, KCTD7, KDM2B, KDM4C, KDM7A, KDM8, KDSR, KHDC4, KHSRP, KIAA0040, KICS2, KIF11, KIF21A, KIF22, KIF27, KIF2C, KIF3A, KL, KLF12, KLF5, KLF9, KLHDC4, KLHL20, KLHL22, KLHL3, KLHL32, KLHL36, KLRB1, KLRC3, KLRC4-KLRK1, KLRF1, KLRG1, KMO, KMT2A, KNOP1, KNTC1, KRI1, KRT36, L3HYPDH, LACTB2, LAMA1, LAMA3, LANCL1, LAS1L, LAT, LATS1, LAX1, LBH, LBHD1, LCK, LCMT1, LCMT2, LCN2, LCOR, LDAH, LDB1, LDLRAP1, LEF1, LENG8, LEO1, LEPROTL1, LETM1, LFNG, LHFPL2, LIFR, LIMD1, LMF1, LMF2, LMLN, LMNB1, LMO7, LOC728743, LOXHD1, LPAR5, LPCAT1, LPCAT2, LPIN1, LPIN2, LPL, LPXN, LRBA, LRCH1, LRIG1, LRRC41, LRRC47, LRRC4B, LRRC8C, LRRN3, LRTM2, LSM2, LSM4, LSS, LTB, LTF, LTO1, LUC7L, LY9, LY96, LYVE1, LZTR1, LZTS2, MAB21L3, MACIR, MADD, MAF, MAGED2, MAK16, MALT1, MAN1A1, MAN1C1, MAN2A2, MAN2B2, MAN2C1, MAOA, MAP2K5, MAP2K6, MAP3K14, MAP3K4, MAP4, MAP4K1, MAP7D3, MAP9, MAPK1IP1L, MAPKAPK5, MAPRE2, MARS2, MBLAC2, MBNL2, MBOAT2, MBTPS1, MCCC1, MCEMP1, MCM10, MCM4, MCM5, MCPH1, MCUB, MDFIC, MDH2, MEAF6, MED14, MED15, MED24, MED6, MEF2A, MEF2C, MELK, MEN1, METTL13, METTL16, METTL17, METTL23, METTL2A, METTL8, MEX3C, MFN2, MFSD6, MGA, MGAT4A, MIA2, MID1, MID2, MIEF1, MKI67, MLH3, MLLT3, MLLT6, MLNR, MLYCD, MMAB, MMP8, MMS19, MORC2, MORC4, MOSMO, MPEG1, MPI, MPO, MPRIP, MPV17, MRI1, MRM1, MRNIP, MRPL2, MRPL38, MRPL4, MRPL43, MRPL49, MRPL55, MRPL9, MRPS18A, MRPS18B, MRPS25, MRPS27, MRPS30, MRPS6, MRTFB, MS4A1, MS4A15, MS4A3, MSANTD2, MSL3, MTA1, MTA2, MTCP1, MTERF2, MTERF3, MTERF4, MTG1, MTMR8, MTNR1A, MTO1, MTOR, MTR, MTRES1, MTRFR, MTSS1, MTURN, MTUS2, MYB, MYBL1, MYBL2, MYC, MYH13, MYLIP, MYO10, MYO1B, MYO1G, MYO9A, NAA40, NAA60, NAAA, NAF1, NAPEPLD, NARS2, NAT10, NAXD, NBDY, NBEA, NCALD, NCAPG, NCBP1, NCDN, NCOA5, NCOR2, NCR3, NDC80, NDRG2, NDST2, NDUFB8, NDUFB9, NDUFV1, NECAP2, NELFB, NELL2, NEO1, NEU3, NF2, NFATC1, NFATC2, NFATC2IP, NFATC3, NFE2, NFE2L2, NFIL3, NFS1, NFX1, NHERF1, NHP2, NIF3L1, NIP7, NIPAL3, NIPSNAP1, NISCH, NKG7, NKRF, NLRC3, NMS, NMT2, NOA1, NOB1, NOL11, NOL4L, NOL6, NOL9, NONO, NOP14, NOP56, NOS1AP, NOSIP, NOXRED1, NPAT, NPC1, NPRL2, NR1D1, NR1D2, NR2C1, NR2C2AP, NR3C2, NRF1, NRROS, NSMAF, NSMCE1, NSMCE3, NSUN4, NSUN5, NT5DC1, NT5DC4, NTMT1, NUDCD3, NUDT16, NUMA1, NUP160, NUP188, NUP210, NUP43, NUP62, NUP85, NUP93, NVL, NXF1, OCIAD2, OGFOD1, OGFOD3, OGG1, OIP5, OLAH, OLFM2, OLFM4, OLR1, OPN3, OPRD1, ORC1, ORMDL2, OSBPL7, OSGEPL1, OXA1L, OXCT1, OXNAD1, P2RY10, P2RY8, P4HTM, PACC1, PAFAH2, PAIP2B, PAN2, PAQR3, PAQR8, PARD6B, PARP15, PARP16, PASK, PATJ, PATZ1, PAXX, PBLD, PCCA, PCED1A, PCED1B, PCID2, PCLAF, PCMTD1, PCNX2, PCNX4, PCOLCE2, PCSK7, PCYOX1L, PDCD2, PDCD5, PDE4DIP, PDE7A, PDP2, PDRG1, PEA15, PEBP1, PELP1, PEMT, PEPD, PEX11B, PEX3, PFKFB2, PFKL, PFKP, PFN1, PGAP3, PGPEP1, PHACTR3, PHB1, PHB2, PHF1, PHF10, PHF19, PHKG2, PHOSPHO2, PI4KA, PIAS2, PIEZO1, PIGL, PIGM, PIGO, PIGU, PIK3C2B, PIK3IP1, PIP4K2B, PITPNC1, PITPNM1, PIWIL4, PKN1, PLA2G3, PLAAT4, PLAC8, PLCG1, PLD1, PLEKHA1, PLEKHB1, PLEKHF1, PLEKHG1, PLIN4, PLK4, PLPP1, PLXDC1, PLXNA2, PMM2, PMPCA, POFUT4, POLA2, POLD2, POLDIP3, POLH, POLQ, POLR1A, POLR1C, POLR1E, POLR2D, POLR2L, POLR3D, POLR3F, POLR3H, POLR3K, POMGNT1, POU5F1, PPARD, PPARG, PPHLN1, PPIA, PPIE, PPIH, PPIL2, PPP1R13B, PPP1R16B, PPP1R3E, PPP1R7, PPP2R1A, PPP3CC, PPP3R1, PPRC1, PRAG1, PRC1, PRCC, PRDM15, PRDM4, PREP, PREPL, PRF1, PRKACB, PRKCA, PRKCH, PRKCQ, PRKCSH, PRKD3, PRKRA, PRKX, PRMT7, PRNP, PRORP, PRPF19, PRPF6, PRPF8, PRR11, PRR12, PRR3, PRR5L, PRRC2B, PRTN3, PSMB5, PSMC5, PSMD13, PSMG2, PSMG4, PSTPIP2, PTBP1, PTCD3, PTCH1, PTDSS1, PTGDR, PTH2R, PTK2B, PTPN13, PTPRM, PTX3, PUM1, PURA, PXMP4, PYGO2, PYHIN1, PYROXD2, QRICH1, QRSL1, R3HDM1, RAB30, RAB33B, RAB44, RACK1, RAD23B, RAD51, RAD51D, RAD54L2, RALGAPA1, RANGAP1, RAPGEF1, RASA3, RASAL3, RASGEF1A, RASGRF2, RASGRP1, RASSF1, RASSF4, RBBP7, RBBP9, RBM14, RBM19, RBM26, RBM4, RBM4B, RCAN3, RCC1L, RECK, RELN, REM2, REPS1, RETN, REXO4, RFT1, RFTN1, RFX5, RFXAP, RGP1, RGS18, RHD, RHNO1, RHOH, RILPL2, RING1, RIOX1, RIOX2, RNASE2, RNASE3, RNF121, RNF122, RNF125, RNF144B, RNF146, RNF157, RNF214, RNF216, RNF25, RNF38, RNF4, RORA, RPAIN, RPAP1, RPL18, RPL23A, RPL38, RPRD2, RPS15, RPS16, RPTOR, RPUSD2, RPUSD3, RRM2, RRN3, RRP1B, RSAD1, RTN4IP1, RTTN, RUNX1, RUNX3, RXYLT1, RYK, S1PR1, S1PR2, S1PR5, SAMD15, SAMD3, SAMD8, SAMM50, SAMSN1, SAP30, SARM1, SATB1, SCAI, SCAMP2, SCAMP3, SCARA5, SCD, SCFD2, SCIMP, SCMH1, SCML1, SCN5A, SDHC, SEC14L5, SEC31B, SEH1L, SELENOH, SELENON, SEMA4C, SEMA4F, SERGEF, SERINC5, SERPINB1, SERPINB10, SERPINE1, SETD4, SETMAR, SF1, SF3B4, SFMBT2, SFPQ, SFRP1, SFSWAP, SFT2D2, SFXN2, SGF29, SGPP1, SGSM2, SH2B1, SH2D1B, SH2D2A, SH2D4A, SH3BP1, SH3GLB1, SH3YL1, SHCBP1, SHMT2, SHOC1, SHOC2, SHPK, SHPRH, SHQ1, SIDT1, SIGIRR, SIGMAR1, SIPA1L3, SIRPG, SIT1, SKA1, SKAP1, SKI, SKP2, SLA2, SLAMF1, SLAMF6, SLC12A2, SLC16A10, SLC16A13, SLC16A7, SLC20A2, SLC22A4, SLC25A17, SLC25A19, SLC25A26, SLC25A3, SLC25A32, SLC25A35, SLC25A53, SLC25A6, SLC26A8, SLC27A2, SLC27A4, SLC28A3, SLC2A5, SLC30A4, SLC35A4, SLC35B2, SLC35B4, SLC35C1, SLC35D1, SLC35E2B, SLC35H1, SLC36A1, SLC37A1, SLC38A1, SLC38A12, SLC39A10, SLC40A1, SLC41A1, SLC41A3, SLC4A4, SLC4A7, SLC5A6, SLC66A3, SLC7A11, SLC7A6, SLFN12L, SLPI, SMAD3, SMAD5, SMAD7, SMAP1, SMARCA4, SMARCB1, SMARCD1, SMARCD3, SMG6, SMG9, SMIM10L2B, SMIM7, SMPD1, SMPDL3B, SMYD2, SMYD3, SMYD4, SMYD5, SNAP47, SNAPC3, SNRNP200, SNRNP70, SNRPA, SNU13, SNX25, SOCS5, SOCS7, SOFU1, SORT1, SP4, SPATA6, SPC25, SPCS1, SPG7, SPICE1, SPINK5, SPMIP4, SPN, SPNS1, SPOCK2, SPOUT1, SQOR, SRGAP1, SRGAP2, SRM, SRRM1, SRSF11, SRSF2, SRSF6, SRSF7, SS18, SSRP1, ST3GAL6, ST6GAL1, ST6GALNAC3, ST8SIA1, STARD9, STAT4, STING1, STK3, STK39, STOX2, STPG3, STRBP, STS, STYX, SUCNR1, SUFU, SUGP2, SUN1, SUN2, SUPT7L, SUPV3L1, SURF4, SUSD3, SYNGR4, SYNJ2BP, SYNRG, SYPL1, SYS1, SYTL2, SZT2, TAB1, TAF15, TAF1C, TAF3, TAFA2, TAMM41, TANK, TARM1, TARP, TARS3, TAS2R3, TAS2R4, TAS2R40, TASP1, TBC1D10A, TBC1D19, TBC1D4, TBC1D8, TBC1D9, TBCCD1, TBCD, TBP, TC2N, TCERG1, TCF12, TCF25, TCF7, TCN1, TCTN3, TDP1, TECR, TEKT1, TENT4A, TERF2, TESK1, TESPA1, TEX261, TFB1M, TFPI2, TGFBR3, TGFBR3L, THAP7, THOC1, THOC6, THRA, TIAM1, TIAM2, TICRR, TIGD6, TIGIT, TIMM10B, TIMM22, TIMM50, TLR2, TLR5, TMC6, TMC8, TMCO4, TMED3, TMED4, TMED8, TMEM106B, TMEM109, TMEM116, TMEM117, TMEM128, TMEM135, TMEM156, TMEM161B, TMEM165, TMEM168, TMEM179B, TMEM181, TMEM203, TMEM204, TMEM209, TMEM214, TMEM218, TMEM229B, TMEM230, TMEM238, TMEM243, TMEM252, TMEM253, TMEM254, TMEM259, TMEM263, TMEM267, TMEM35B, TMEM38B, TMEM41A, TMEM42, TMEM50B, TMEM63A, TMEM69, TMEM94, TMIGD2, TMIGD3, TMLHE, TMSB4X, TMX2, TMX4, TNFAIP1, TNFRSF10A, TNFRSF25, TNIK, TNRC6A, TOB2, TOE1, TOM1L2, TOP2A, TOP3B, TOR1AIP2, TOX, TP53, TP73, TPCN1, TPP2, TPST1, TPX2, TRABD2A, TRADD, TRAF1, TRAF3IP3, TRAF5, TRAP1, TRAPPC10, TRAPPC12, TRAPPC6A, TRAT1, TRERF1, TRIB2, TRIM28, TRIM32, TRIM44, TRIM65, TRIM68, TRIO, TRIQK, TRIT1, TRMT13, TRMT2B, TRMT44, TROAP, TRPC1, TRRAP, TRUB2, TSC22D3, TSEN15, TSEN54, TSFM, TSHZ1, TSPAN18, TSPAN3, TSPAN31, TSPAN32, TSPYL2, TSTD2, TTC12, TTC19, TTC22, TTC27, TTC3, TTC39C, TTC9C, TTI1, TTK, TTYH2, TUBE1, TUBGCP4, TUBGCP6, TUFT1, TULP3, TULP4, TXK, TXN, TYMS, TYSND1, U2AF2, UACA, UBAP2L, UBASH3A, UBE2B, UBE2G2, UBE2Q2, UBE2Z, UBE3D, UBIAD1, UBP1, UBTF, UCKL1, UGCG, ULK3, UNK, UQCC1, UQCC6, URB1, URB2, URGCP, URI1, URM1, USE1, USH1G, USP10, USP11, USP13, USP15, USP20, USP28, USP36, UST, UTP23, UTP25, UXS1, VAC14, VAMP2, VCPIP1, VEGFB, VKORC1, VNN1, VPS26C, VPS33B, VPS52, VSIG1, VSIG4, VSIG8, WARS2, WASL, WBP11, WDCP, WDR11, WDR5, WDR54, WDR6, WDR7, WDR75, WDR77, WDR82, WFDC1, WFIKKN1, WNT3, WRNIP1, WWC3, WWP1, XAB2, XPA, XPO4, XRCC1, XYLT2, YARS2, YJU2, YKT6, YLPM1, YTHDF1, ZAP70, ZBTB14, ZBTB16, ZBTB2, ZBTB20, ZBTB21, ZBTB24, ZBTB25, ZBTB39, ZBTB4, ZBTB40, ZC3H12D, ZC3H7B, ZC3HC1, ZC4H2, ZCCHC7, ZDHHC14, ZDHHC16, ZDHHC19, ZDHHC24, ZFP14, ZFP3, ZFP36L2, ZFP62, ZFP64, ZFP90, ZFR, ZFYVE9, ZIK1, ZKSCAN3, ZKSCAN8, ZMAT1, ZMYM3, ZMYND11, ZNF121, ZNF133, ZNF142, ZNF202, ZNF211, ZNF234, ZNF235, ZNF248, ZNF251, ZNF256, ZNF26, ZNF263, ZNF264, ZNF266, ZNF275, ZNF280B, ZNF280C, ZNF283, ZNF284, ZNF286A, ZNF287, ZNF3, ZNF317, ZNF318, ZNF331, ZNF335, ZNF337, ZNF345, ZNF354C, ZNF366, ZNF382, ZNF383, ZNF384, ZNF43, ZNF438, ZNF500, ZNF510, ZNF512, ZNF514, ZNF526, ZNF527, ZNF529, ZNF532, ZNF543, ZNF546, ZNF548, ZNF550, ZNF551, ZNF554, ZNF558, ZNF568, ZNF57, ZNF570, ZNF573, ZNF584, ZNF585B, ZNF589, ZNF607, ZNF608, ZNF609, ZNF614, ZNF619, ZNF621, ZNF649, ZNF671, ZNF681, ZNF691, ZNF70, ZNF706, ZNF71, ZNF717, ZNF736, ZNF740, ZNF75A, ZNF76, ZNF764, ZNF783, ZNF786, ZNF792, ZNF827, ZNF829, ZNF831, ZNF84, ZNF91, ZNHIT6, ZNRF1, ZSCAN25, ZSCAN26, ZSWIM5, ZSWIM7, ZXDA, ZXDB, ZZZ3
Column: Table2.XLSX-Sheet1-GSE99967_LN_hubgene
Caption: Click here for additional data file

Genes (1171): AAK1, AAR2, AARS2, ABCA13, ABCB6, ABCD2, ABHD14B, ABHD15, ABI3, ACACB, ACADSB, ACO1, ACOX3, ACTR5, ACVR2A, ADAMTS2, ADARB1, ADCY9, ADHFE1, ADSL, AGAP6, AGMAT, AHCYL2, AIP, AK2, AK5, AKAP8, AKR1B1, AKT3, ALDH6A1, ALG12, ALG13, ALG2, ALG9, ALKBH1, ALMS1, ALOX15B, AMER1, AMIGO1, AMZ2, ANGEL1, ANGEL2, ANKMY1, ANKRD16, ANKRD40, ANKRD46, ANKS6, ANLN, ANO9, APEX2, APOL3, APRT, ARFGAP2, ARG1, ARHGAP29, ARHGEF9, ARL4C, ARMC12, ARRB1, ARSK, ASB1, ASPH, ATF6B, ATG4B, ATP2C2, ATP8B4, ATP9B, ATPAF2, ATRAID, AUP1, AURKB, B3GNT5, BACH2, BANF1, BANK1, BARD1, BBS1, BBS9, BCKDHB, BCL11B, BCR, BFAR, BICD1, BICDL1, BIN1, BIRC3, BLNK, BMPR1A, BPHL, BPI, BRCA2, BRD3OS, BRD9, BTBD2, BUB1, BUB1B, BUB3, C10orf105, C10orf88, C11orf24, C2orf42, C5orf63, C6orf136, C8orf33, C9orf85, CA5B, CAAP1, CABIN1, CACNB1, CAD, CAMK2D, CAMK4, CAMSAP1, CARD11, CARMIL1, CASD1, CBFA2T2, CBLL1, CC2D2B, CCDC134, CCDC141, CCDC142, CCDC170, CCDC71, CCDC92, CCL28, CCNA2, CCNB1, CCNB2, CCNE2, CCR6, CCR7, CCT7, CD163, CD2, CD244, CD247, CD28, CD37, CD3D, CD3E, CD3G, CD4, CD40LG, CD44, CD5, CD59, CD6, CD7, CD72, CD74, CD79A, CD79B, CD81, CD8B, CD96, CDC14A, CDC42SE2, CDC6, CDK1, CDK5RAP1, CDK9, CEACAM6, CEACAM8, CEBPZOS, CENATAC, CENPE, CENPF, CENPT, CENPU, CEP126, CEP41, CEP55, CEP68, CERK, CFAP251, CFAP418, CFAP45, CFAP54, CFAP58, CGB8, CHD3, CHEK1, CHIC1, CHIT1, CHMP7, CHST14, CHTF8, CIB1, CIITA, CIRBP, CIT, CLOCK, CLYBL, CMTM6, CNEP1R1, CNKSR2, CNOT6L, CNOT7, CNR2, COG1, COG2, COG7, COL9A2, COMMD1, COMMD10, COPS6, COQ10A, CORO1A, COX10, COX11, COX14, COX20, CPM, CPSF1, CRAMP1, CRELD1, CRISP3, CRTC3, CRY1, CRY2, CS, CSNK2B, CSTPP1, CTBS, CTLA4, CTSG, CTSO, CTSW, CUTA, CXCR5, CYB561A3, CYFIP2, CYP1B1, CYP2R1, CYP2U1, CYP4V2, CYSLTR2, CZIB, DAAM2, DAZAP1, DBP, DCAF16, DCAF4L2, DCAF7, DCAKD, DCP2, DDX10, DDX27, DDX31, DDX41, DDX47, DDX56, DEFA3, DEFA4, DELE1, DENND11, DENND1C, DENND2D, DEPDC1, DEPDC1B, DET1, DFFB, DGKE, DGUOK, DHRS3, DHX30, DIABLO, DIMT1, DIS3L2, DLGAP5, DMAC2L, DNAJC19, DNPH1, DOCK7, DOCK9, DOK2, DPH6, DRAM1, DRG2, DSCC1, DTD2, DTL, DTNB, DUSP10, DYM, DYRK2, E2F8, ECHDC2, ECI2, EDC3, EDF1, EEF1G, EEFSEC, EEIG1, EHMT2, EIF3F, EIF3L, EIF4E2, EIF4H, ELANE, ELK4, ELP2, EMG1, ENGASE, ENO2, ENOSF1, EPCAM, EPHA4, EPHX2, ERI3, ERLIN1, ERMP1, ESCO2, ESYT1, EVL, EXO1, EXOC6B, EXOSC2, EXOSC5, EZH2, FAAH2, FAM110A, FAM117B, FAM120C, FAM133B, FAM135A, FAM151B, FAM168B, FAM169A, FAM222B, FAM53B, FAM78A, FANCF, FANCI, FAR2, FAS, FASTKD4, FBL, FBXO21, FBXO25, FBXO46, FCER1A, FCMR, FHIP2B, FITM2, FKBP5, FLT1, FLT3, FLT3LG, FMNL3, FNBP4, FOXK1, FOXM1, FTO, FXYD5, FYN, FYRD1, GADD45A, GALNT12, GALNT14, GALT, GAN, GARRE1, GAS7, GATA3, GATC, GCNT4, GCSAM, GDA, GDF11, GEMIN8, GGT7, GIMAP1, GINS2, GLOD4, GMNN, GNB5, GNG2, GNPDA2, GOSR2, GPA33, GPER1, GPR18, GPR183, GRB10, GRHPR, GSAP, GTF3C2, GTSE1, H1-5, H3C8, HABP4, HACD2, HACL1, HADH, HAPLN3, HCST, HDHD2, HEATR6, HEMK1, HEMK2, HIGD2A, HINFP, HIPK1, HJURP, HLA-DMA, HLA-DOA, HLA-DPA1, HLA-DPB1, HLA-DQA2, HLA-DRA, HMGB2, HMGN3, HMMR, HNRNPA0, ICA1, ICAM2, ICOS, IFFO2, IL10RA, IL18BP, IL18R1, IL18RAP, IL1R1, IL21R, IL27RA, IL32, IL7, IL7R, ILF3, IMP4, IMPDH2, INHBB, INPP4B, INSR, INTS10, INTS15, INTS5, INTS9, IRAK3, IRF8, ISG20L2, ITFG2, ITGA9, ITGAM, ITPKB, ITPR3, JDP2, JMY, KANTR, KAT2A, KAT6B, KAT7, KCNAB2, KCNE1, KCTD6, KCTD7, KDM2B, KDM4C, KDM7A, KDM8, KDSR, KHDC4, KIAA0040, KICS2, KIF11, KIF21A, KIF22, KIF27, KIF2C, KIF3A, KL, KLF12, KLF9, KLHL22, KLHL3, KLHL32, KLHL36, KLRB1, KLRF1, KLRG1, KMO, KNTC1, KRT36, LACTB2, LAMA1, LAMA3, LAT, LBHD1, LCK, LCMT2, LCN2, LDB1, LDLRAP1, LEF1, LENG8, LEO1, LEPROTL1, LFNG, LHFPL2, LMF1, LMNB1, LMO7, LOC728743, LOXHD1, LPAR5, LPIN1, LPL, LRRC47, LRRC4B, LRRN3, LTB, LTF, LY9, LZTR1, MAB21L3, MACIR, MAF, MAK16, MALT1, MAN1A1, MAN1C1, MAP2K6, MAP3K14, MAP3K4, MAP7D3, MAP9, MAPK1IP1L, MAPKAPK5, MAPRE2, MARS2, MBLAC2, MBNL2, MBOAT2, MBTPS1, MCCC1, MCM10, MCM4, MCPH1, MCUB, MEAF6, MED14, MED15, MEF2A, MELK, METTL16, METTL23, METTL2A, METTL8, MID2, MIPEP, MKI67, MLH3, MLLT3, MLNR, MMP8, MMS19, MORC2, MORC4, MOSMO, MPI, MPO, MPRIP, MRI1, MRNIP, MRPL2, MRPL43, MRPL55, MRPS18A, MRPS25, MRPS27, MRPS6, MRTFB, MS4A1, MS4A15, MS4A3, MSANTD2, MTA1, MTERF2, MTERF3, MTERF4, MTMR8, MTRES1, MTRFR, MTSS1, MYB, MYBL1, MYBL2, MYC, MYH13, MYLIP, MYO10, MYO9A, NAAA, NAPEPLD, NARS2, NAT10, NBDY, NCALD, NCAPG, NCOA5, NCOR2, NCR3, NDC80, NDRG2, NDST2, NELL2, NEO1, NEU3, NFATC1, NHERF1, NIF3L1, NIPAL3, NIPSNAP1, NKRF, NMS, NMT2, NOA1, NOL4L, NOL9, NOP14, NOSIP, NOXRED1, NPAT, NPC1, NPRL2, NR1D1, NR1D2, NR2C2AP, NR3C2, NRF1, NRROS, NSMCE1, NSMCE3, NT5DC1, NT5DC4, NTMT1, NUDCD3, NUDT16, NUP43, NUP85, NXF1, OCIAD2, OGG1, OLFM2, OLFM4, OPN3, OPRD1, ORC1, ORMDL2, OXA1L, OXNAD1, P2RY10, P4HTM, PAFAH2, PAIP2B, PAN2, PAQR8, PARD6B, PARP15, PARP16, PASK, PATJ, PATZ1, PAXX, PBLD, PCED1A, PCID2, PCLAF, PCNX2, PCNX4, PCOLCE2, PCSK7, PCYOX1L, PDE4DIP, PEBP1, PEMT, PEX11B, PEX3, PFKL, PFN1, PGAP3, PHB1, PHB2, PHF1, PHF10, PHKG2, PHOSPHO2, PI4KA, PIGL, PIGM, PIGO, PIGU, PIK3C2B, PIK3IP1, PITPNC1, PITPNM1, PIWIL4, PLA2G3, PLAAT4, PLD1, PLEKHA1, PLEKHG1, PLIN4, PLK4, PLPP1, PLXDC1, PMPCA, POLD2, POLQ, POLR1C, POLR1E, POLR3D, POLR3F, POLR3H, POLR3K, PPARD, PPARG, PPHLN1, PPIA, PPIE, PPIH, PPIL2, PPP1R13B, PPP1R16B, PPP1R3E, PPP2R1A, PRAG1, PRC1, PRDM4, PRKACB, PRKCA, PRKCH, PRKCSH, PRKD3, PRKRA, PRKX, PRMT7, PRNP, PRORP, PRR11, PRR12, PRR3, PRR5L, PRTN3, PSMD13, PTCH1, PTGDR, PTH2R, PTPRM, PURA, PXMP4, PYGO2, PYHIN1, QRICH1, QRSL1, RACK1, RAD1, RAD51, RAD51D, RAD54L2, RALGAPA1, RASAL3, RASGEF1A, RASGRF2, RBBP9, RBM14, RBM19, RBM4, RBM4B, RCAN3, RELN, REM2, RETN, RFT1, RFTN1, RFXAP, RGP1, RHOH, RING1, RIOX1, RIOX2, RNASE2, RNASE3, RNF125, RNF216, RNF38, RORA, RPAP1, RPL18, RPL23A, RPL38, RPRD2, RPS16, RPTOR, RPUSD2, RPUSD3, RRM2, RSAD1, RTN4IP1, RTTN, RUNX1, RYK, S1PR1, SAMD15, SAP30, SARM1, SATB1, SCAI, SCAMP2, SCD, SCFD2, SCIMP, SCMH1, SCML1, SDHC, SEC14L5, SEMA4C, SEMA4F, SERGEF, SERINC5, SERPINB1, SERPINB10, SERPINE1, SETD4, SETMAR, SF1, SF3B4, SFRP1, SFSWAP, SFXN2, SGF29, SGPP1, SGSM2, SH2B1, SH2D1B, SH2D2A, SH3BP1, SH3YL1, SHCBP1, SHMT2, SHPRH, SHQ1, SIDT1, SIGIRR, SIGMAR1, SIPA1L3, SIRPG, SIT1, SKA1, SKAP1, SKI, SLAMF1, SLC12A2, SLC16A10, SLC16A13, SLC16A7, SLC25A17, SLC25A26, SLC25A53, SLC25A6, SLC26A8, SLC27A2, SLC28A3, SLC2A5, SLC30A4, SLC35C1, SLC35D1, SLC35H1, SLC36A1, SLC38A1, SLC38A12, SLC39A10, SLC41A1, SLC41A3, SLC5A6, SLC66A3, SLC7A11, SLC7A6, SMAD3, SMAD5, SMAD7, SMARCD3, SMG9, SMIM7, SMPD1, SMPDL3B, SMYD2, SMYD3, SMYD5, SNAP47, SNRNP70, SNU13, SNX25, SOCS7, SOFU1, SORT1, SPC25, SPICE1, SPINK5, SPNS1, SPOCK2, SPOUT1, SQOR, SRGAP2, SRSF11, SRSF6, ST6GALNAC3, ST8SIA1, STARD9, STPG3, STRBP, STS, SUCNR1, SUN2, SUPT7L, SUPV3L1, SYNJ2BP, SYPL1, SYS1, SYTL2, TAB1, TAF3, TAMM41, TANK, TARM1, TARP, TARS3, TAS2R3, TAS2R4, TASP1, TBC1D10A, TBC1D19, TBC1D4, TBC1D8, TBCCD1, TBCD, TBP, TC2N, TCF25, TCF7, TCN1, TECR, TEKT1, TESK1, TESPA1, TEX261, TFB1M, TFPI2, TGFBR3L, THAP7, THRA, TIAM1, TICRR, TIGD6, TIMM10B, TIMM22, TIMM50, TLR2, TLR5, TMC8, TMCO4, TMED8, TMEM106B, TMEM109, TMEM117, TMEM161B, TMEM165, TMEM179B, TMEM181, TMEM203, TMEM204, TMEM209, TMEM218, TMEM229B, TMEM230, TMEM238, TMEM243, TMEM252, TMEM253, TMEM259, TMEM263, TMEM35B, TMEM38B, TMEM41A, TMEM50B, TMEM63A, TMEM69, TMIGD2, TNFAIP1, TNFRSF25, TOE1, TOM1L2, TOP2A, TOP3B, TOR1AIP2, TP53, TP73, TPCN1, TPST1, TPX2, TRABD2A, TRAF1, TRAF3IP3, TRAF5, TRAP1, TRAPPC12, TRAPPC6A, TRIM65, TRIM68, TRMT13, TRMT2B, TRMT44, TROAP, TRPC1, TSEN15, TSFM, TSHZ1, TSPAN18, TSPAN3, TSPAN31, TSPAN32, TSTD2, TTC12, TTC19, TTC22, TTC27, TTC3, TTI1, TTK, TTYH2, TUBE1, TUBGCP4, TUBGCP6, TUFT1, TULP3, TYMS, TYSND1, UACA, UBASH3A, UBE2G2, UBE2Q2, UBE3D, UBIAD1, UGCG, UQCC6, URGCP, URI1, USE1, USH1G, USP10, USP11, USP13, USP15, USP20, USP36, UST, UTP23, UTP25, UXS1, VAC14, VAMP2, VEGFB, VKORC1, VPS52, VSIG1, VSIG4, VSIG8, WARS2, WDCP, WDR11, WDR54, WDR6, WDR75, WDR77, WFDC1, WWP1, XAB2, XPA, XRCC1, YARS2, YJU2, YTHDF1, ZAP70, ZBTB14, ZBTB2, ZBTB21, ZBTB24, ZBTB25, ZBTB39, ZBTB4, ZBTB40, ZC3H12D, ZC3HC1, ZC4H2, ZCCHC7, ZDHHC14, ZDHHC16, ZDHHC19, ZFP3, ZFP36L2, ZFP90, ZFYVE9, ZIK1, ZMAT1, ZMYND11, ZNF121, ZNF133, ZNF202, ZNF211, ZNF235, ZNF248, ZNF251, ZNF256, ZNF264, ZNF266, ZNF283, ZNF284, ZNF287, ZNF3, ZNF318, ZNF331, ZNF335, ZNF337, ZNF345, ZNF366, ZNF382, ZNF383, ZNF43, ZNF510, ZNF527, ZNF529, ZNF543, ZNF546, ZNF548, ZNF550, ZNF551, ZNF558, ZNF568, ZNF57, ZNF570, ZNF573, ZNF589, ZNF607, ZNF608, ZNF609, ZNF614, ZNF649, ZNF681, ZNF70, ZNF71, ZNF740, ZNF75A, ZNF76, ZNF764, ZNF783, ZNF786, ZNF827, ZNF829, ZNF831, ZNF84, ZNF91, ZNHIT6, ZSCAN25, ZSCAN26, ZSWIM5, ZSWIM7, ZXDA, ZXDB, ZZZ3
Column: Table2.XLSX-Sheet1-GSE99967_SLEDAI_2K_hubgene
Caption: Click here for additional data file

Paper: PMC8531593 (part 1 of 2)
